Gene lists read by software from the paper's tables and supplementary files (Rummagene). Names were converted to human gene symbols, whatever the organism studied; row order is not kept.

Genes (12): CCL2, FCGR1A, FCGR2A, FPR1, IFNG, IL1B, IL6, OSM, SELP, SIGLEC7, TLR2, TREM1
Column: ci5c02263_si_001.pdf-0-GSE174409

Genes (12): APOB, CCL19, CD44, CDH1, COL1A1, COL2A1, CSF3, CXCR4, FN1, LUM, SPP1, VCAM1
Column: ci5c02263_si_001.pdf-0-GSE182321

Genes (12): CCL2, CD163, CD44, COL1A1, IL1B, IL6, MYC, SERPINE1, THBS1, TIMP1, TLR2, VEGFA
Column: ci5c02263_si_001.pdf-0-GSE194368

Genes (12): AGR2, AHSG, ALB, APOA4, CAV1, DNAI1, FABP1, PLG, ROPN1L, RSPH4A, SPAG6, TFF3
Column: ci5c02263_si_001.pdf-0-GSE210206

Genes (12): FOXG1, HOXA5, HOXB4, HOXB5, HOXB6, HOXB7, HOXC4, HOXC5, HOXD4, PAX2, SLC17A7, TBR1
Column: ci5c02263_si_001.pdf-0-GSE210682

Genes (12): EEF1A1, FOS, RPL30, RPL4, RPL7, RPL7A, RPLP1, RPS15A, RPS27A, RPS3, RPS3A, RPSA
Column: ci5c02263_si_001.pdf-0-GSE260711

Genes (12): ACTB, DLG1, FOXK1, GRIA1, GRIN2A, PHF20, QPCTL, RB1, RBBP8, SIRT1, TAF1, XRN1
Column: ci5c02263_si_001.pdf-0-GSE167922

Genes (47): ADM, ANGPTL4, CCL20, CCL8, CD14, CD207, CD209, CD93, CDK2, CDKN1A, CLEC4D, CP, CR2, CSF3, CXCL11, CXCR1, EDN1, FFAR2, FOSL1, FPR2, GADD45B, GPR84, HAMP, IFNA5, IL1R2, IL2RA, IL33R, IL4R, ITGB3, LIF, LRG1, MT1X, NGFR, RGS1, S100A8, S100A9, SELE, SERPINA1, SERPINA3, SI, SIGLEC9, SLC11A1, SOCS3, THBD, THBS1, TTR, ZFP36
Column: ci5c02263_si_001.pdf-1-CXCR2

Genes (47): ADAMTS1, ATF3, C6, CCL20, CCL21, CCRL2, CFH, COL3A1, COL6A2, COL6A3, CXCL1, CXCL11, CXCL2, CXCR6, DSP, EPHA2, EYA1, FOXC2, FZD2, HBA1, HBE1, ITIH2, KLF4, KLRB1, KRT17, KRT19, LAMC2, LEPR, LYVE1, MMP14, MSX1, MYOC, NPC1L1, OGN, PAX1, PCOLCE, PGR, PLAU, PRF1, RUNX3, SELE, SERPINH1, SFRP2, SIX2, SLC47A1, SOST, TWIST1
Column: ci5c02263_si_001.pdf-1-SERPINE1

Genes (47): ACTA1, ADM, ANGPTL4, BATF, CALCA, CCL20, CCL8, CD14, CD93, CDKN1A, CISH, COL4A1, CP, CR2, CXCR2, F3, FABP4, FCGR2A, FOSL1, FPR1, GADD45A, GADD45B, HAMP, HLA-G, IL2RA, ITGA5, LIF, LOX, OSM, PAPPA, PGF, PIM1, S100A8, S100A9, SERPINA1, SERPINH1, SLC11A1, SOCS1, SOCS3, TGFBI, THBD, TNFRSF12A, TNFRSF8, UNC45B, VDR, WNT3A, ZC3H12A
Column: ci5c02263_si_001.pdf-1-PLAUR

Genes (47): A2M, ABCC3, ANXA1, AQP4, CCNO, CDH17, CLCA1, CLDN2, CLDN3, CLDN5, CP, DAW1, DCT, DNAAF1, DNAAF3, DNAH11, DRC1, EFHC2, ENKUR, EPS8L3, GCG, HYDIN, KRT20, KRT5, LCN2, MCIDAS, MMP1, MORN5, MUC13, MUC16, NME5, NR1H4, NR1I2, REG4, RSPH1, SERPINA1, SERPINC1, SERPINE1, SI, SPAG1, SPEF2, TEKT1, TRPV4, TTR, TYR, VIL1, ZMYND10
Column: ci5c02263_si_001.pdf-1-DNAH5

Genes (46): AGTR1, AGTR2, CHRM1, CYP11A1, EMX1, EMX2, FEZF2, FOXD3, HBE1, HNF4A, HOXA3, HOXA4, HOXA6, HOXA7, HOXB2, HOXD3, HOXD8, HOXD9, HSD17B2, IGF1, KDR, LBX1, LCP2, MAG, MITF, NEUROD6, NKX6-1, NR5A2, ODAM, OGN, OTP, PMP2, RPE65, SIX6, SLC10A2, SLC18A3, SLC22A8, SLC30A3, SLC5A7, TFAP2A, TLX1, TRPM1, TRPV4, TTR, TYR, TYRP1
Column: ci5c02263_si_001.pdf-1-NTS

Genes (46): BDNF, COL1A2, COPG2, EEF1B2, EEF1D, EIF3E, EPRS1, GADD45B, GOLGA2, HNRNPA1, LMNA, MRPL11, MRPL16, NES, NOC4L, OSTC, PFDN6, PGM1, PSMC4, PTBP1, RPL10, RPL12, RPL14, RPL19, RPL26, RPL28, RPL32, RPL36A, RPS10, RPS12, RPS23, RPS29, RPS4X, RPS6, RPS7, RPS8, RPS9, SLC25A5, SOX2, SRP54, SRSF6, STX5, SURF1, TCP1, UGP2, YKT6
Column: ci5c02263_si_001.pdf-1-RPL10A

Genes (45): ACTA1, ADAMTSL1, ANO2, ANO6, APBA3, GABRG3, GNPDA2, GREB1, GRIK5, GRIN3B, HAPLN1, IMPA1, LHX3, LINGO2, MAP1B, MAP6, MIOX, MON2, MYO5A, NBN, NEUROD1, NUP153, NUP98, PAK3, PALB2, POU3F1, RBPJL, RD3, REV3L, RSAD2, SBSPON, SLC8A1, SMG1, SOX11, SPICE1, SYN2, TAF1L, TBX5, TNRC6C, TRPC3, TRUB1, WDR20, ZFP36, ZRANB3, ZYX
Column: ci5c02263_si_001.pdf-1-ADCY8

Genes (44): ADGRE1, ADGRG3, AHSP, ALLC, APOLD1, BCL2A1, BOLA2B, CALCA, CASP5, CD300E, CDC20B, CHI3L1, CPB1, EMP1, F2RL3, FCRLA, GLYAT, GPRC5A, HBG2, HILPDA, IL18RAP, IL4I1, MAFF, MPZL2, MT1A, MT1M, MYBPH, MYO1G, OSMR, RAC2, RGS16, SFN, SLC2A5, SLC9A4, SLX1A, STC1, STC2, THRSP, TM4SF1, TNFRSF10C, TNFRSF10D, TSSK1B, VTCN1, YBX3
Column: ci5c02263_si_001.pdf-2-CISH

Genes (44): ABI3BP, ACP5, AGTR1, ALX4, CABP4, CD209, CETP, COL8A2, CYBRD1, FBXO39, FOXD1, GPC3, GPR25, GZMM, HBB, HBD, HLA-DQA1, IL9, ITGBL1, ITK, KLF2, KLHDC7A, LYZ, MARCO, NR4A1, OLFML2A, OMD, PCK1, PCSK9, PGF, PRDM6, PRG4, PROK1, PRRX2, PTGDS, SERPIND1, SLC22A1, SLC22A6, SLC26A2, SLC2A3, SPINK13, TACSTD2, ZIC2, ZPBP
Column: ci5c02263_si_001.pdf-2-VIM

Genes (46): ACKR5, ACTG2, ADAMTS9, ADAMTSL4, ALOX15B, ANKRD1, BCL2A1, C1R, C8B, CCL26, CD160, CEBPD, CHI3L1, FGF16, GBP2, IL18R1, IL18RAP, IL1R2, KCNN4, KISS1, LILRB3, LOXL4, MFAP2, MYBPC2, MYO1G, NLRP6, OSMR, PDPN, PRKAG3, RIPK4, RIPPLY3, SFN, SLAMF8, SLC16A3, SLC17A3, SLC22A11, SLC39A14, SPHK1, STAB1, STC2, STEAP4, TFPI2, TM4SF1, TNFSF14, VSIG4, ZFP36
Column: ci5c02263_si_001.pdf-2-ANXA8

Genes (46): AGXT, AK8, ALDOB, ANKRD66, AQP1, AQP3, ARMC3, C4BPA, CEACAM5, CEACAM6, CLDN16, CLDN4, DNAH7, DRC10, F5, FABP2, FAM216B, FOXJ1, FRK, GFAP, IQUB, KRT17, LAMB3, LTF, MAOB, MITF, MMP7, MUC17, NR0B2, OLFM4, OTX2, PIGR, PKP1, PTGDS, PTGER2, RPE65, SERPINB2, SLC2A7, ST6GALNAC2, SULT2A1, TGM2, TIMP3, TM4SF4, TM4SF5, TYRP1, VIP
Column: ci5c02263_si_001.pdf-2-UGT2A3

Genes (44): ABCA4, AMBN, BCAN, CLCNKA, CLIC6, CRYM, CYP26C1, DKK2, EPAS1, FCER1A, GBP1, GC, GDF3, GHSR, GPNMB, GREM1, HBD, HOXB3, HOXB8, LAMB1, LRRC71, MAFA, MEP1A, NKX6-3, OAS2, PAX8, PHOX2A, PHOX2B, PPP1R1B, SCN5A, SERPINF1, SKOR2, SLC38A11, SLC39A12, SLC6A5, SLCO1B3, SOSTDC1, TFAP2C, TIMD4, TLX3, UGT2A2, UGT2A3, UTS2, WIF1
Column: ci5c02263_si_001.pdf-2-TMC5

Genes (45): ABAT, ABCF1, ACADVL, ACTN1, B2M, CETN2, COG6, COL2A1, COX17, DDIT3, DDX18, DDX24, DPM1, EFNB2, FGFR1, FZD1, FZD3, GADD45G, GNB4, GOLGA4, GOLGA5, GORASP2, HLTF, ILK, ING3, IRF3, LDHA, LMX1B, MOGS, MSX1, MT-CO1, MT-CYB, NFIC, OTX2, PCOLCE, PDHX, PHF21A, PPAT, S100A10, SLIT2, SPARC, SURF6, SYMPK, TAF10, TLE4
Column: ci5c02263_si_001.pdf-2-ANXA5

Genes (45): ACBD4, ACSM1, ADTRP, AIPL1, ANKRD1, BBX, CCNI, CDH18, CEP135, DOCK4, E4F1, EPPK1, ERCC6, GALNTL6, HCN3, HERC3, HES4, HOXD9, JADE3, JMJD1C, LAYN, LDLRAD2, LRTM2, MANEA, MSTN, MTMR7, NFASC, NPAS3, NSUN5, NUDT8, PEX3, PLCXD2, PRSS48, SACK1F, SACS, SELP, SNTG1, SOCS1, SOS2, SSC5D, SYTL3, TRPA1, USP35, ZBTB39, ZNF121
Column: ci5c02263_si_001.pdf-2-BDP1

Genes (46): AJUBA, APOBEC3B, APOBEC3C, ARHGEF5, BNC2, C7, CACNA2D4, CDC45, CDRT15, CSTA, CTSW, DGCR6, DSG2, ECM2, EFNA4, FGL2, GSTM1, HCAR1, HCAR3, HFE, HGFAC, IZUMO1, KCNJ13, LMX1B, MFAP2, MFSD2B, MIA, P2RY2, PTGDR, SCNN1A, SEMA3C, SEMA3E, SLC22A8, SLC5A9, SLC9B1, SMCO2, SPINK2, SPINK9, TCF23, TFPI2, THSD4, TP63, TRABD2B, UPK1B, UPK3B, ZP3
Column: ci5c02263_si_001.pdf-3-OSM

Genes (37): ANKRD22, ARID5A, BACE2, C2CD4A, CATSPER1, CH25H, DES, DKKL1, EMP1, GABRP, GPR139, GPR84, GPRC5A, GRHL3, HES7, IL27, ITPKC, KCNJ15, KLHL40, LMX1A, MAGED4, MAGED4B, MALL, MMP19, MPZL2, MYBPH, MYOM3, NFIL3, NPAS4, PLAC1, POTEG, POTEH, SLC34A2, ST14, TEAD4, TYMP, ULBP1
Column: ci5c02263_si_001.pdf-3-SIGLEC7

Genes (47): ACE2, ACTG2, ADH1C, AGR3, AMPD3, ANKUB1, ANXA4, C1R, CAPSL, CATIP, CCDC170, CD274, CLDN1, CLDN19, CLIC6, CXCL14, CXCL17, DCDC2, DMBT1, FAM81B, FBN1, FCGBP, FOLR1, FXYD3, GALNT5, GBP2, GJB2, GMPR, GPA33, HKDC1, HMGCS2, HOXB9, ITGB4, LRRIQ1, MYH14, PTHLH, RHOD, RORC, SERPINF1, SLC22A8, SLC40A1, SLC5A5, SLC6A20, SPTLC3, TEKT4, TM4SF20, TRIM29
Column: ci5c02263_si_001.pdf-3-RIBC1

Genes (37): ANKRD30A, BARX2, C1orf141, C5orf58, COBLL1, DBX2, DMRTA2, DNAJC5G, FCRL3, FOXB2, FRK, GBX1, HMGCS2, HMX2, HOXD1, HPGD, KCNE4, KCNJ13, LMOD2, MAB21L2, MGP, MSGN1, MYH2, POU2AF1, PRR27, RASSF6, SCGB2A1, SLA, SLC13A2, SLC13A4, SLC2A5, SLC6A20, SLN, SPINK6, STX11, VSX1, XIRP2
Column: ci5c02263_si_001.pdf-3-ARHGEF5

Genes (45): ANP32E, ARID3A, BMP7, BTG2, CALB2, CLU, COL6A2, DBI, DPAGT1, DPM3, FOXA1, GOSR2, GPR107, GULP1, GYG1, HSPB1, ID3, JMJD6, KRT18, LGALS1, LMX1A, MBNL1, MEST, MSI1, MT-ATP8, NAPA, NBL1, NDUFAF3, NRP2, ODF2, PEX6, PPT1, PRP4K, PSENEN, PUSL1, RAB12, RNF13, ROMO1, SLC39A7, SSR2, TSPO, TXNIP, UGDH, ZCCHC17, ZNF598
Column: ci5c02263_si_001.pdf-3-S100A13

Genes (29): AADAT, AK5, BCL3, CDK15, CELF3, COBLL1, DNASE1L2, FGF14, GPAM, HIVEP1, HOXB5, KIAA0408, LDLRAD4, MICALL2, MLANA, MPPED1, NUP58, PARPBP, PGPEP1, PNMA8B, PTP4A3, RANBP17, RSPH14, SENP7, SLC52A1, TMEM265, TOR4A, YPEL1, ZFYVE16
Column: ci5c02263_si_001.pdf-3-RUNX1T1

Genes (45): ABCC6, ACADL, AKR1B10, C21orf58, C22orf39, C6orf118, CCDC154, CCDC81, CDC50B, CHODL, CHST4, CLEC1A, CLIC6, DPEP2, EGFLAM, ESPNL, EVC2, FAM216B, FCN1, FOXD2, GBP2, GRAPL, GRHL3, IFNL2, KLF5, LEFTY2, LRRC3, LRRC37A2, MLPH, MRGPRF, PDZK1IP1, PGM5, SAMD11, SERINC2, SLC16A9, SLC5A7, SLC6A20, SOX7, SPTLC3, TBC1D7, TRIM73, TTC29, TTLL2, TUBB1, UTS2B
Column: ci5c02263_si_001.pdf-4-CIB4

Genes (47): ABCA4, ACSL5, AK7, ANGPTL4, AOC1, CCL18, CDC20B, CPM, DNAH12, DYNLRB2, ERMN, FNDC1, GALNT10, GALNT14, GGT6, GPNMB, HSD17B2, IGFBP7, IL1R1, IYD, KRT15, LGALS4, MAP3K19, MSX1, MYH2, PIH1D2, PRSS3, RAB11FIP1, RASSF6, RBP2, SCIN, SERPINA4, SGMS2, SLC24A4, SPAG8, SPEF1, SPINK1, SRD5A2, STOML3, TMEM176B, TMEM45B, TMEM72, TRPM1, TSPAN1, TSPAN8, TTC29, VWA3A
Column: ci5c02263_si_001.pdf-4-PDE11A

Genes (47): ACAP1, ANP32A, ARC, ARF4, AURKAIP1, CHD7, CKAP4, CLGN, CSTF3, CYB5R1, DDIT4, EMC2, FOSB, FTL, FXR1, H1-0, HLA-B, HLA-C, ID2, LONP1, MIF, MPHOSPH8, NAPRT, NR4A1, NSUN5, NSUN6, PHYH, PIBF1, PLOD3, PLTP, POSTN, RBM3, RFX3, RSPH9, SART1, SFRP1, SIRT2, SNCG, SPRY1, SPTY2D1, STX4, TPBG, TRAPPC6A, UPF2, ZC3H6, ZFPL1, ZNF274
Column: ci5c02263_si_001.pdf-4-XPOT

Genes (39): ABCB6, AJAP1, ARHGAP45, BICC1, CGRRF1, CPXM2, CST9, DERL3, EGFL8, FARP2, GFM1, GHDC, H2BC13, H3C4, KRABD2, LOXL4, LRCH1, M1AP, MCF2L2, MIDN, MMP21, MNMIP1, MTFR2, OR6B1, PLPPR3, PREPL, RAET1E, SACK1A, SEMA3C, SETD9, SHISAL1, TNIP3, TRPT1, UTS2, WDR7, ZNF184, ZNF205, ZNF518B, ZNF648
Column: ci5c02263_si_001.pdf-4-FAM110D

Genes (39): BCL6B, C16orf89, C20orf141, C20orf96, C8orf88, CAPN6, CAVIN1, CCN1, CCN5, CENATAC, CH25H, COX16, CWH43, CYP2W1, DCDC2B, FAM167B, FAM237A, FBXO43, FBXW10, FMO1, FREM2, GIPR, GPHA2, GRIN3B, H4C11, HSPA6, KANK2, KLK1, LOC105370092, LRRN4CL, MCTP2, NPW, PKHD1L1, PODN, RASSF10, RSPH10B, SMIM32, TPSB2, WFIKKN2
Column: ci5c02263_si_001.pdf-5-C1orf185

Genes (44): AADAC, ADAMTSL3, AKAP14, ASGR2, BBOX1, BHLHE41, BPIFB1, BTC, CLSTN2, COLEC12, CTSO, DMGDH, DRC9, EFHB, EPAS1, EVPL, FANK1, GBP3, GPRC5A, HSPB6, HSPB8, IL1RAP, ISX, KCNA5, LGALS3BP, MALRD1, MYOF, PPP1R42, RARRES1, RGS22, SGPP2, SLC28A3, SLC2A5, SLC44A4, SOD3, SPATA17, SPATA18, SULT1B1, TMPRSS4, TPPP3, TRADD, TRPM3, TTLL10, WDR38
Column: ci5c02263_si_001.pdf-5-HOGA1

Genes (44): ALDH9A1, AP2B1, ARID5B, ATXN7L3, C9orf72, CCS, CDO1, CKB, COL9A2, CREB3, DDR1, DIPK2A, DLK1, FOXRED1, GAS6, HDIP1, HM13, IGF2BP1, IGFBP5, LIMS1, LMO3, MAD1L1, MAFB, MPC1, NMT1, PAPSS1, PAWR, PLP2, PNRC1, POLE3, PTN, RCOR2, RGS3, SAP30, SLX9, THOC3, TMEM38B, TRPS1, TYRO3, YBX3, YES1, ZC3H8, ZFP36L2, ZRSR2
Column: ci5c02263_si_001.pdf-5-MSI2

Genes (36): ACY1, AOX1, ASIC5, CCN3, CEMIP, CFAP97D1, CNPY1, CPED1, CRABP2, DNAH3, ENTREP3, EOLA2, FAT4, FPR3, GJB4, HPS5, HSPB9, JAML, KLHL33, KLRG2, LRRC74B, MAB21L4, MRLN, NPFFR2, PLBD1, SCNM1, SLA2, SLFN12, SMYD1, TEX12, TNIP3, TSPAN10, TSPYL6, TTC6, UPK3BL2, ZBTB12
Column: ci5c02263_si_001.pdf-6-TENT5A

Genes (41): ADTRP, BLNK, BTNL3, BTNL8, C12orf71, CCDC146, CCKAR, CDKN2B, COPZ2, CPA2, DCDC1, FAM3D, FILIP1L, HCAR2, HOXB8, HTR2C, ISM2, LRRC46, MS4A8, MYO7B, NWD1, P2RY10, PHEX, PIP5K1B, PMCH, POF1B, PRAP1, PRLR, RASSF9, RAX, SAMD15, SLC13A4, SLC16A10, SLC39A12, SLC4A5, SOSTDC1, TBC1D8B, TNFRSF13C, TREM1, TTC16, ZG16B
Column: ci5c02263_si_001.pdf-6-ACOT11

Genes (41): A1BG, ANP32B, C19orf81, CD99, CEP95, CRABP2, CYB561D2, DEDD2, ECEL1, FAM184A, FANCF, FJX1, GPS2, IGDCC3, INSM1, KLHDC8A, LGI2, LRRC42, MAGEH1, MFAP2, MPST, MSANTD4, NPRL2, NSMCE2, PDE10A, PHF23, PHLDB1, PPIL6, PTRHD1, RBP4, RRBP1, SDHAF1, SON, SPAG16, SYNC, TMEM107, TOX3, UNCX, UVSSA, WLS, ZFHX3
Column: ci5c02263_si_001.pdf-6-SIKE1

Genes (8): AXDND1, CA5A, CPXM1, DUOX2, HDGFL1, OVCH1, PPDPFL, TRPC7
Column: ci5c02263_si_001.pdf-7-CPZ

Genes (6): AADACL4, APOBEC3A, GOLGA6C, MATN4, TCAF2, ZSCAN10
Column: ci5c02263_si_001.pdf-7-RGS16

Genes (9): AIFM3, CCDC178, CCDC33, CPA4, KCNJ13, NPHP1, PRND, SCGN, SLC17A8
Column: ci5c02263_si_001.pdf-7-CAPS

Genes (9): C8orf33, EBF1, GSE1, HS2ST1, IFT27, MYADM, NKAP, PHLDA1, PLEKHA5
Column: ci5c02263_si_001.pdf-7-LRRC4B

Paper: PMC12648648
